Source: Rummagene, which extracts columns of genes from supplementary tables. Genes are given as human symbols even where the study used another organism, and not in the table's order.

Genes (154): ANK3, MRPL2, PCMTD1, NAB1, APOOL, YWHAE, PTTG1IP, ATP9B, POMT1, ARHGEF26, EEF1AKMT1, SUZ12, RILPL1, SPATA6, NOM1, PHIP, CEP192, RMDN3, RBM23, ARHGEF12, PIK3C3, RERE, UIMC1, EXOSC1, UBXN7, BMPR2, TDRD3, LCORL, SLTM, NCOR2, IFNGR2, SMC3, CHSY1, LARGE1, XPO1, ZFAND6, YY1AP1, LRP6, TMOD2, CEP112, PRDM2, RSRC1, PSMD5, PAN3, USP30, RCAN3, SPATA13, TSPAN15, NEK1, UBAP2, ORC4, CCDC9, ARHGAP12, HERPUD2, RBM27, QKI, POLI, SIAE, YPEL2, ASH1L, MIB1, LRCH3, UBR5, AXL, HTT, DOCK1, SMARCD1, ARHGAP26, ADGRB3, IBTK, PTPN13, FAM228B, BNC2, HPS5, SIRT5, SAMHD1, VPS13C, LPAR1, NRIP1, FNDC3B, KLHL8, STK39, NDUFA10, TERF2, SPIDR, ZCCHC4, NFAT5, REPS1, FMNL2, ARFGEF2, MBOAT2, KCTD3, CHD2, STK10, PTGES3, ZBTB44, ERBIN, ATP6V0A1, RNF10, MARK3, UBAP2L, ASAP1, GCN1, LZIC, ABCA10, CLEC16A, SPPL3, GPBP1L1, PIKFYVE, TANC1, RNF169, TMEM138, DNAJC6, DNAI4, FAM120A, CCDC66, CIRBP, SAFB2, VMP1, SCN7A, NTNG1, ATM, LARP1B, CLK1, RSF1, GLE1, NRXN3, RALBP1, INO80, CLPX, NCOA2, UBR2, ASPH, ESYT2, UTRN, SMARCA5, PHF21A, SETD2, STAM, SSH2, HOOK3, PSEN1, RAB3IP, PTPN12, UBQLN1, N4BP2L2, DOCK5, TIMMDC1, NUDC, PRMT2, BANP, UTP18, EXOC6B, UBE2Q2
Column: NRR-18-1591.nxml--gene_symbol
Caption: **Additional Table 9**  The DEcircRNAs analyzed in this study were selected from the results of circRNA sequencing analysisARHGEF12POMT1DOCK1SPATA13ENSG00000261864.1,NFATC3CHSY1CIRBPFNDC3BSTK10PRDM2BANPEXOSC1RMDN3CHD2AXLASAP1CLEC16APRMT2LARGE1GLE1PTGES3PTTG1IPMRPL2RILPL1UBAP2LMARK3NUDCARHGEF26NCOR2KCTD3INO80TIMMDC1SIAEUBR5CCDC9GCN1SETD2RBM23ARFGEF2ZFAND6TANC1UBXN7RALBP1ATMUBAP2EXOC6BCCDC66LRCH3STK39PIKFYVEFMNL2ARHGAP26PHF21AERBINASPHRSRC1LARP1BRSF1ARHGAP12SPIDRBNC2MBOAT2RNF10TSPAN15RAB3IPFAM228BYPEL2SUZ12NAB1IBTKVPS13CNDUFA10CEP112PTPN13UBE2Q2NTNG1DOCK5HOOK3RBM27SAMHD1NRXN3LZICUTP18EEF1AKMT1USP30IFNGR2POLIPIK3C3YY1AP1STAMLCORLNOM1NRIP1PCMTD1SSH2ADGRB3WDR78TDRD3SLTMNFAT5PSMD5SMARCD1TMEM138RNF169CEP192DNAJC6UBR2QKIGPBP1L1TPTE2P5PSEN1PTPN12ASH1LZBTB44REREHTTKLHL8XPO1VMP1HERPUD2SIRT5ZCCHC4UIMC1APOOLATP6V0A1UBQLN1RCAN3BMPR2SAFB2TSNAX,TSNAX-DISC1CLPXFAM120ATMOD2ORC4SMC3PAN3NEK1MIB1YWHAELPAR1N4BP2L2TERF2ATP9BLRP6CLK1UTRNPHIPESYT2SCN7ANCOA2SMARCA5ABCA10SPATA6ANK3REPS1HPS5SPPL3

Paper: PMC10075099
